Gene lists read by software from the paper's tables and supplementary files (Rummagene). Names were converted to human gene symbols, whatever the organism studied; row order is not kept.

Genes (23): TMEM176B, VWCE, CHD5, SCN3A, MDGA1, CA1, FLRT1, HBA1, SLC4A1, GRIFIN, ADRA2A, TNFRSF17, HBB, ZFP57, ALAS2, L1TD1, ITGAD, PTGES, SLC25A41, SELENBP1, CCDC144A, CLDN9, SERPINE1
Column: medi-104-e44209.nxml-Table_1-Symbol

Genes (7): CHD5, ITGAD, CA1, ADRA2A, SERPINE1, TNFRSF17, CLDN9
Column: medi-104-e44209.nxml-Table_2-Gene_symbol

Genes (5): HBB, SLC4A1, HBA1, CA1, SELENBP1
Column: medi-104-e44209-s002.docx-0-node1

Genes (5): HBA1, CA1, HBB, ALAS2, SELENBP1
Column: medi-104-e44209-s002.docx-0-node2

Paper: PMC12401457
